Paper: PMC6156768
Gene lists read by software from the paper's tables and supplementary files (Rummagene). Names were converted to human gene symbols, whatever the organism studied; row order is not kept.

Column: 11033_2018_4204_MOESM1_ESM.xls-Arkusz1-Unnamed_2
Caption: Supplementary material 1 (XLS 27 KB)
Genes (45): A2M ANK3 BHLHE41 CALCRL CD163L1 CD274 CFL2 COX7A1 CXCL10 CXCR2 CYSLTR2 DES DHX58 EDN1 FKBP3 GLCE GZMA HERC5 IFIT2 IFIT3 IL20RB ISG15 LGALS9 LRG1 LSM11 MAFB MAOA MBOAT4 MX1 OAS1 OAS2 OASL PBK RND3 RUFY2 SCGN SELENOP SHISA2 SLC11A2 SLC7A11 SMPX SRPK3 TRPC3 WLS WNT10B

Column: 11033_2018_4204_MOESM1_ESM.xls-Arkusz1-Unnamed_4
Caption: Supplementary material 1 (XLS 27 KB)
Genes (49): A2M ARRDC4 CD163L1 COLEC11 COX7A1 CXCL10 DES EPCAM GZMA HMGCS2 IFIT1 IFNB1 IGF2 IHH ISG15 ITGAV KIFAP3 LGALS9 MAOA MBOAT4 MTNR1B MX1 NAB1 NKRF NOVA1 OAS1 OASL OIT3 PEX19 POGLUT3 PON2 POPDC3 RND3 RPTN SAV1 SELENBP1 SHISA2 SLC3A1 SMPX SOCS5 SRPK3 TGM5 TLR10 TNNI1 TRIM36 TRPC3 TTPAL VEZT WLS

Column: 11033_2018_Article_4204.nxml--Gene
Caption: compare the results of both, microarray and RT-qPCR analyses, revealed strong correlation (R = 0.8**7**)  Comparison of gene expression changes observed in microarray analysis and RT-qPCRMicroarrayOAS1ILIBORCXCL2Il-8CXCL10FOSIL-4
Genes (5): CXCL10 CXCL2 FOS IL4 OAS1
